Paper: PMC10655064
Gene lists read by software from the paper's tables and supplementary files (Rummagene). Names were converted to human gene symbols, whatever the organism studied; row order is not kept.

Column: ol-26-06-14120.nxml--Unnamed_5
Caption: liver tissue. Specifically, ILMN_1701424 probe exhibited the highest expression fold change (log ratio, 2.7229; **Table I**)  Alteration of genes associated with heparin binding (accession no. GO:0008201) in cholangiocarcinoma (accession no.GSE26566)GeneLAMC2THBS2PTNRSPO1CCL23F11RSPO3ANGSER-PIND1VTNCCL15APOBHRGAPOHADAMTS1KNG1SERPINC1CEL
Genes (17): HRG, KNG1, SERPINC1, APOB, F11, THBS2, ADAMTS1, APOH, PTN, RSPO1, RSPO3, LAMC2, ANG, CCL15, VTN, CEL, CCL23
